Paper: PMC8452634
Source: Rummagene, which extracts columns of genes from supplementary tables. Genes are given as human symbols even where the study used another organism, and not in the table's order.

Column: 41598_2021_Article_98208.nxml--Unnamed_3
Caption: XRD analysis. The other samples were air-dried, rolled and crushed and passed through a **2**  The sample group in this studyA2A6A9B2B6B9C2C6C9D2D6D9E2E6E9F2F6F9
Genes (11): ACKR2 ATP5PF C2 C6 C9 CENPX DIO2 F2 F9 PLEKHM1 TWF1
